Source: Rummagene, which extracts columns of genes from supplementary tables. Genes are given as human symbols even where the study used another organism, and not in the table's order.

Genes (5): FCN2 GAPDH GNGT1 NEUROD4 S100A2
Column: pone.0316179.s001.docx-0-Gene

Paper: PMC11687868
